Paper: PMC7201246 (part 3 of 3)
Gene lists read by software from the paper's tables and supplementary files (Rummagene). Names were converted to human gene symbols, whatever the organism studied; row order is not kept.

Column: ADVS-7-1903410-s005.xlsx-P9-GeneSymbol
Caption: Supporting TableS4  Click here for additional data file
Genes (20): PLA2G4D, RALGAPA1, SYNPO, ZFP64, SLC34A2, AMOT, AMOTL1, SEMA5A, VCAN, ARHGAP39, ABCA13, DDX52, SMAD3, SPAM1, SCYL1, OR4C15, DPYSL3, USP26, ERRFI1, MDC1

Column: ADVS-7-1903410-s005.xlsx-P10-GeneSymbol
Caption: Supporting TableS4  Click here for additional data file
Genes (30): SPTBN5, CTNNAL1, AANAT, OR5T3, ZNF280A, GPR39, CUL3, COMMD3, ATAD2, PPP1R26, GLE1, HDAC9, FUT9, STON2, NPSR1, KCNA4, VAMP4, SLC28A3, UNC80, SLC7A10, UBE3C, SLC45A2, MATN2, CBY2, IDNK, PDZRN3, OR8D4, UGT3A1, VAT1L, OR51B6
